Paper: PMC12217970
Source: Rummagene, which extracts columns of genes from supplementary tables. Genes are given as human symbols even where the study used another organism, and not in the table's order.

Column: 41598_2025_Article_6652.nxml-Table_2-Component; 41598_2025_Article_6652.nxml-Table_3-Peak_latency_s_component_ms
Genes (6): GTF3A JUN PAX6 PHYH RPLP1 RPLP2

Column: 41598_2025_Article_6652.nxml-Table_5-Peak_latency_s_component_ms
Genes (7): GTF3A JUN NDUFB6 PAX6 PHYH RPLP1 RPLP2
